Paper: PMC7439691
Source: Rummagene, which extracts columns of genes from supplementary tables. Genes are given as human symbols even where the study used another organism, and not in the table's order.

Column: 12964_2020_Article_615.nxml--Protein_symbol
Caption: first sought to identify proteins that bind to miRNAs highly enriched in cancer exosomes. miR-1**2**  miR-1246 RNA binding protein candidates obtained from the mass spectrometric analysisSRSF1PARK7EIF3BTHOC4ACOCDDX5TIA1IF5A1EIF2AIMDH2
Genes (7): SRSF1 PARK7 EIF2A EIF3B ALYREF TIA1 DDX5
